Source: Rummagene, which extracts columns of genes from supplementary tables. Genes are given as human symbols even where the study used another organism, and not in the table's order.

Genes (10): BRCA1 TP53 BRCA2 POLE ALB AXIN1 ATM BARD1 CTNNB1 BRIP1
Column: cancers-14-04282.nxml--Frequently_Mutated_Genes
Caption: higher rate of TP53 mutations (44.9%) than the low-repair group (19%, p < 0.001, **Table 2**)  Overall mutation rate for frequently mutated, liver metabolic, and DNA repair genes in HCC stratified by DNA Repair groupsGeneTP53CTNNB1Liver-metabolic-mutated genesALBHRD-mutated genesAXIN1ATMPOLEBRCA1BRCA2BARD1BRIP1

Paper: PMC9454479
